Source: Rummagene, which extracts columns of genes from supplementary tables. Genes are given as human symbols even where the study used another organism, and not in the table's order.

Genes (10): ATP5PF, F10, F11, F12, F2, F3, F5, F7, F8, F9
Column: brainsci-13-00543.nxml--Feature_ID
Caption: In this research, we used Parkinson’s telemonitoring dataset [13] to evaluate the proposed method. **Table 2**  The Total- and Motor-UPDRS, and 16 biomedical voice measures in Parkinson’s telemonitoring datasetF1F2F3F4F5F6F7F8F9F10F11F12F13F14F15F16-

Paper: PMC10136919
